Paper: PMC12673626
Source: Rummagene, which extracts columns of genes from supplementary tables. Genes are given as human symbols even where the study used another organism, and not in the table's order.

Column: mbrc-15-3-s001.xlsx-Raw_Data-REPORTED_GENE_S
Genes (193): AADACL2, ACOXL, ANO1, ANO9, APC, ARHGEF4, ARL5B, AXIN1, BAALC, BABAM1, BCL11B, BMP2, BMP4, BMP5, BMP7, BOC, BRCA2, BTBD9, C3orf38, CABLES2, CBLN2, CCDC141, CCDC190, CCND2, CCSER1, CD83, CD9, CDH1, CDKN1A, CDX1, CFAP44, CHRM3, CLEC3A, COBL, CRTC3, CSRNP3, CTNNB1, CUBN, CXCR4, CYP17A1, CYP24A1, DACT1, DCC, DENND5B, DHX35, DOCK3, DPP10, DPP6, DRC8, DUSP10, ECT2L, EFR3A, EIF3H, ELOVL5, EPHA5, EPS8L3, ERAP1, ETV6, EZH2, FBP1, FGFR2, FOXL1, FRY, FSTL4, GATA3, GDPD5, GLRX3, GMCL1, GNAS, GP6, GPATCH1, GREM1, GRIA1, GUCY1A2, HAO1, HAPSTR1, HCN1, HDAC9, HERC2, HLA-C, HLA-G, HNF1B, HOXB1, HSPA12A, HTR1E, IL16, KCNH1, KCNIP4, KCNS3, KHDRBS3, KIAA1217, KLF4, KLF5, KRT8, L1TD1, LAMA5, LAMC1, LCT, LIMA1, LITAF, LRIG1, LRRC4C, LSAMP, MACF1, MED13L, MGAT5B, MLH1, MORC1, MPHOSPH8, MRO, MSX1, MTX1, MYC, MYNN, MYO16, MYRF, NABP1, NANP, NCAM2, NEK10, NKX2-3, NOS1, NOTCH4, NPAS3, NRXN1, NXN, OR4A5, OTUD7A, PCED1B, PIRT, PITX1, PIWIL4, PNMA8A, POLD3, POU2AF3, POU5F1B, PPP1R21, PRCP, PREX1, PRICKLE1, PRR18, PSMC3IP, PTGER3, PTPN1, RAD51B, RALY, RASGRF2, RHPN2, RIMBP2, RIN3, RNF4, RNGTT, RPS21, SATB2, SCAF8, SCG5, SH2B3, SHROOM2, SLC22A16, SLC22A23, SLC22A3, SLC24A3, SLCO2A1, SMAD3, SMAD7, SNX31, SPSB2, ST6GALNAC2, STK10, SYMPK, SYT9, TBX3, TCF7L2, TDP2, TERT, TET2, TFEB, TGFB1, THRB, TMEM170B, TMTC1, TOX2, TSHZ1, TUBA1C, VPS41, VTI1A, WWOX, YAP1, ZBTB20, ZMIZ1, ZNF429, ZNF808, ZNF827

Column: mbrc-15-3-s001.xlsx-Raw_Data-SNP_GENE_IDS
Genes (455): ABCC4, ABL1, ACAD10, ACOXL, ACTL8, ACTR1B, ACTRT3, ADAM19, ADAMTS9, ADGRB3, ADGRF5, ADGRG1, AGTPBP1, AKAP6, ALMS1, ALPK2, AMPD3, ANK1, ANKRD22, ANO1, ANO9, AP4S1, APC, ARHGAP42, ARHGEF26, ARHGEF4, ARMC2, ASTN2, ATAD2, ATF1, ATOH8, ATP7B, ATP8A2, ATRN, ATXN2, AXIN1, BBS9, BCL9, BCL9L, BICC1, BMP3, BMP4, BMP5, BMP7, BOC, BORCS5, BRCA2, BRD3, BRD7, BRINP3, BTBD9, BTNL8, C11orf97, C3orf22, C3orf85, C8orf34, CABLES2, CACNA2D1, CACNB4, CADM2, CAMK2D, CAMK4, CAMTA1, CAPRIN2, CBLN2, CCDC141, CCDC15, CCDC178, CCDC190, CCDC195, CCND2, CCSER1, CDH1, CDH3, CDIN1, CDX1, CFAP299, CFB, CHD1, CHRDL2, CHST11, CLEC3A, CMPK1, CNIH1, CNTN3, CNTNAP2, COL4A2, COL5A1, COX7A2L, CPNE4, CPVL, CRTC3, CSMD1, CUBN, CXCR5, CYP17A1, DCAF12, DCBLD1, DCDC2C, DENND2B, DENND5B, DGKH, DGLUCY, DIP2B, DIPK2A, DISP1, DLGAP1, DLGAP2, DOCK3, DPP10, DPP6, DPYD, DRC8, DSTYK, DYNC1I1, DYRK1A, ECT2L, EDN1, EFR3A, EHBP1, EIF3H, ELOVL5, ENTREP1, EPHA5, ERAP1, ERBB4, ERGIC1, ETV6, FADS2, FAM107A, FAM193A, FASTKD4, FBN1, FCRL6, FGD6, FGFR2, FHIT, FKBP5, FMN1, FMN2, FRAS1, FRY, FUT9, GABRB1, GALNT16, GARRE1, GAS7, GATA3, GLP1R, GMCL1, GNA12, GNAS, GNG12, GOLGA4, GOLGA8B, GPATCH1, GPC6, GPR143, GREM1, GRIA1, GRIN2B, GRM7, GUCY1A2, GXYLT1, H2AC14, HAPLN3, HCN1, HDAC4, HDAC9, HEPHL1, HERC2, HEXD, HHATL, HHIP, HHLA1, HIVEP1, HK1, HLA-DQA1, HLA-F, HNF1B, HPGD, HSPA12A, IL2RA, INSR, IQCM, IREB2, KAZN, KCNH1, KCNIP4, KCNQ4, KCNS3, KIAA0319, KIAA1217, KIAA1671, KIF6, KIRREL3, KLF5, KRT8, L1TD1, LAMA5, LAMC1, LILRB4, LIMA1, LIMCH1, LITAF, LMBRD1, LMOD1, LOC124905976, LPAR1, LRBA, LRIG1, LRP1, LRP1B, LRP8, LRRC34, LRRC4C, LRRTM4, LSAMP, MACF1, MACROD2, MAGI2, MAMSTR, MAP2K5, MAP3K4, MAPK8IP1, MEGF10, MEIS1, MELK, MGAT4A, MGAT5B, MGST1, MIMS2, MLH1, MMP2, MORC1, MPP2, MRO, MSRA, MTUS2, MTX1, MYL2, MYNN, MYO16, MYO18A, MYT1L, NAA25, NABP1, NDUFA10, NDUFS4, NEK10, NFILZ, NFKBIZ, NID2, NMRK1, NOS1, NOTCH4, NPAS3, NRG3, NRXN3, NTM, NXN, OARD1, OPCML, OR1J2, OSBP2, PAG1, PALLD, PALM2AKAP2, PCED1B, PCNT, PCNX1, PCSK5, PDE1C, PDZD2, PGA5, PIGU, PIK3AP1, PIWIL3, PKM, PLCB1, PLCG2, PLCH1, PLEKHG6, PLXNA4, PNKD, PNMA8A, POLA2, POLD3, POLR2A, POP4, POU2AF2, PPHLN1, PPP1R21, PRDM1, PREX1, PRICKLE2, PRKAR1B, PRKN, PSEN2, PTBP3, PTPN2, PTPRD, PTPRN2, PTPRT, PUM1, PYGL, R3HDM1, RAD51B, RALY, RASAL2, RASEF, RASGEF1B, RASGRF2, RBFOX1, RBFOX3, RBM20, RBMS3, RECK, RETREG3, RFX6, RGL1, RHPN2, RIMBP2, RIN3, RIPOR3, RIT2, RNF7, RNGTT, RREB1, RUNX2, SACK1B, SBF2, SBNO2, SCAF8, SCAI, SCFD2, SCN3B, SCOC, SCPEP1, SCUBE1, SDK2, SFMBT1, SGCD, SH2B3, SHISA9, SHROOM2, SIRAL2, SKOR1, SLC15A1, SLC16A7, SLC22A16, SLC22A3, SLC24A3, SLC25A21, SLC25A26, SLC27A5, SLC6A18, SLCO2A1, SMAD3, SMAD6, SMAD7, SMAD9, SMC1B, SMCO1, SMIM14, SNTB1, SNX31, SOD3, SORL1, SOX5, SOX6, SPAG16, SPAG8, SPATA13, SPECC1, SPMAP1, SPOCK1, SPPL3, SPSB2, SPTLC2, SRGAP1, SSNA1, ST6GAL1, STK10, STK31, STK33, STK35, STK39, SUCLA2, SUMF1, SYMPK, SYT9, TANC1, TBC1D22A, TBX3, TCF12, TCF4, TCF7L2, TDP2, TDRD10, TERT, TET2, TFEB, THEMIS, THRB, THSD4, THSD7B, TMEFF2, TMEM91, TMIGD3, TMTC1, TNFRSF19, TNS1, TNS3, TOM1L2, TOX, TOX2, TP63, TPRN, TRAF3, TRIM4, TRPC6, TRPM1, TSHZ1, TSPAN18, TTC22, TUBA1C, TUT4, TWF2, UBAP2, UBQLN1, ULK2, USH1G, UTP23, VAV2, VGLL4, VPS41, VTI1A, WBP11, WIPF2, WNK1, WNT7B, WWOX, XCR1, XIRP2, XKR5, XRRA1, YY1, ZBTB20, ZCWPW2, ZMAT4, ZMIZ1, ZNF423, ZNF438, ZNF827

Column: mbrc-15-3-s001.xlsx-Raw_Data-Maped_downe_gene
Genes (427): A1CF, AADACL2, ABCA12, ABCC6, ABHD11, ABHD13, ABHD4, ACTL7A, ADD3, ADGRB3, ADRB2, AGT, AIDA, ALCAM, ALDH7A1, ALDOB, ALG14, AMIGO2, AMPH, ANAPC2, ANGPT2, ANKRD13C, ANKRD49, ANO3, AOPEP, APCDD1, APOBEC2, ARHGAP42, ARID1B, ASAP1, ASCC3, ASPH, ATF1, ATIC, ATP2B1, ATXN2, B3GLCT, BACH2, BAZ1A, BBS5, BCAS4, BCL11B, BMP2, BMP4, BMPER, BOC, BOD1L1, BOLL, BTC, C10orf143, C16orf82, C1QL2, C20orf141, C2orf69, C3orf85, C7orf57, CADM2, CALB1, CAMK4, CAMSAP1, CAPRIN2, CBLN1, CCDC59, CCKAR, CCND2, CCNG1, CCNK, CD300H, CD83, CDH10, CDKN1A, CDKN2B, CDKN3, CECR2, CEP126, CFAP410, CFAP418, CFH, CHAC2, CHRAC1, CISD1, CLMP, CLNK, CMC1, CNTN3, COBL, COL15A1, COL4A2, COX7A2L, CRAT, CRIM1, CRISPLD1, CSMD1, CTNNB1, CWC22, CXCR4, CYB5R1, DAO, DAOA, DCUN1D5, DDI1, DDX18, DEK, DHX36, DIAPH3, DIP2C, DIS3, DLC1, DPP10, DTNBP1, DUSP10, DUSP4, DVL1, EIF2S2, EIF3E, EIF3H, ENTPD7, EPHA3, EPHB1, EPS8L3, ETAA1, EYS, FAM181B, FAM227B, FASTKD3, FBXO33, FERMT1, FLRT2, FOXF1, FOXK1, FOXP2, FOXQ1, FRMD4B, FSTL5, FUT6, GALNT18, GALNTL6, GASK1B, GATA3, GDPD5, GFPT2, GOLGA8B, GOT2, GPC6, GPR12, GPR65, GREM1, GRIK3, GRM7, GRP, GSDMC, GSG1, GYPC, HAAO, HABP2, HAPLN1, HIP1, HIVEP1, HLA-DQA1, HLA-F, HMGCLL1, HNRNPA2B1, HOATZ, HOXB1, HS3ST1, HTR1E, ID4, IFNE, IGF2BP2, IGFBP3, IL2RA, IZUMO1R, JAM2, KBTBD3, KCND2, KCNE2, KCNJ3, KCNS3, KDM4D, KIAA1755, KIN, KIRREL3, KLF4, KLHL1, KLHL29, LAIR2, LAMC1, LANCL1, LCORL, LILRB4, LIN28B, LMBRD1, LMO3, LOC112267897, LRATD2, LRFN2, LSAMP, LYRM4, LYSMD3, LYZL1, M1AP, MAF, MALRD1, MAP1LC3B, MAP3K1, MARCKS, MBNL1, MC2R, MCPH1, METTL21C, MEX3B, MEX3C, MICA, MICB, MKI67, MLH1, MORC3, MPDZ, MPHOSPH8, MPPED1, MRPS11, MRPS30, MSX1, MTHFSD, MYC, MYEOV, MYL2, MYNN, MYT1L, NACAD, NCKAP5, NDOR1, NEFL, NIPBL, NKX2-6, NOVA1, NPY5R, NRG3, NRXN1, NUDT15, NUDT6, NUTM2F, ODF1, OLIG3, OPRK1, OR2AE1, OR2S2, OR4C46, OTOGL, PANK1, PCDH7, PCK1, PDE5A, PDGFB, PDIA4, PDZD8, PFDN4, PIAS1, PIGC, PIK3C3, PIK3R1, PITX1, PLCB1, PLEKHG6, PLPPR1, POLD3, POU3F2, POU3F3, PPHLN1, PPM1B, PPP1R26, PPP2R2D, PREP, PRICKLE1, PRKAA2, PRKCD, PRL, PRR18, PSAP, PSORS1C1, PTGER4, PTGR3, PTPN1, PTPN23, PTPRR, QKI, QTGAL, RAB12, RAB18, RAB31, RAB3GAP2, RAD21, RALGAPA1, RANBP6, RASGEF1B, RBM33, RFX3, RIMS1, RIN2, RNF150, RNF38, ROPN1B, RPL24, RPS21, RREB1, RSAD2, RTTN, RUNX1T1, RXFP2, SALL3, SASH1, SAXO2, SCN3A, SCRN3, SEL1L, SEMA6A, SEPTIN5, SF3A3, SGCD, SGCG, SGO1, SHISA3, SHROOM2, SKOR1, SLC10A2, SLC24A3, SLC28A3, SLC39A10, SLC9A9, SLCO2A1, SLCO5A1, SLITRK1, SMAD6, SMARCAD1, SMC6, SMLR1, SNRPB2, SOD3, SOHLH1, SPRY2, SRD5A3, SRP54, ST3GAL1, ST8SIA2, STAP1, STAT4, STEAP2, SUPT3H, SYNCRIP, TAAR1, TBX3, TBX5, TBXT, TCAF1, TCAF2, TCERG1L, TENM3, TERT, TET2, TEX55, TFAP2C, TGFB1, TGM3, TIMM9, TLE4, TMCO5A, TMEM144, TMEM167A, TMEM210, TMEM212, TMEM238L, TMPO, TMPRSS12, TMTC1, TMTC4, TNC, TNFSF8, TOM1L1, TOX2, TPBG, TPRN, TRMT9B, TRPM1, TWIST1, UBA2, UBASH3B, UBE2E3, UBE2Q1, UBE2QL1, UGT8, ULK2, USP29, USP47, USP7, UTP23, VANGL1, VASH1, VLDLR, VPS13C, VPS41, VPS54, VRK2, VWDE, WDR74, WIPF3, WIPI2, WNT4, WWOX, XPNPEP3, XTBD1, YWHAQ, YY1, ZAP70, ZBTB10, ZBTB40, ZBTB7C, ZCCHC10, ZCRB1, ZFAT, ZGRF1, ZNF32, ZNF337, ZNF492, ZNF708, ZNF717, ZNF777, ZNF808
